Paper: PMC11988034
Gene lists read by software from the paper's tables and supplementary files (Rummagene). Names were converted to human gene symbols, whatever the organism studied; row order is not kept.

Column: animals-15-01025.nxml-Table_1-Diagnosis
Genes (5): HYCC1, MAP3K14, PC, SERPINB3, STS
